Paper: PMC12860695
Source: Rummagene, which extracts columns of genes from supplementary tables. Genes are given as human symbols even where the study used another organism, and not in the table's order.

Column: mmc1.pdf-108-HGF
Genes (22): ANGPT1, CCL13, CCL17, CD200R1, CD4, CD40, CD40LG, CXADR, CXCL3, EGF, FGF19, GZMA, GZMB, IKBKG, IL16, IL18R1, IL1B, IL1RN, IL7, MMP1, OSM, PDGFB

Column: mmc5.xlsx-Table_S1-Gene
Genes (22): IFNA1, IFNA10, IFNA14, IFNA16, IFNA17, IFNA2, IFNA21, IFNA4, IFNA5, IFNA6, IFNA7, IFNA8, IFNAR1, IFNAR2, IFNB1, IFNG, IFNGR2, IFNL1, IFNL2, IFNL3, IFNLR1, IFNW1

Column: mmc5.xlsx-Table_S3-unique_protein_name
Genes (110): AGER, AGRP, ANGPT1, C1QA, CCL11, CCL13, CCL17, CCL20, CCL21, CCL22, CCL23, CCL24, CCL25, CCL26, CCL28, CCL3, CCL4, CCL7, CD200, CD200R1, CD276, CD4, CD40, CD40LG, CD70, CD83, CSF1, CSF3, CST7, CXADR, CXCL1, CXCL10, CXCL12, CXCL14, CXCL3, CXCL6, CXCL8, CXCL9, EGF, EPO, FASLG, FGF19, FGF2, FLT3LG, GZMA, GZMB, HGF, HLA-DRA, IFNG, IKBKG, IL10, IL10RB, IL11, IL12B, IL12RB1, IL13, IL15, IL15RA, IL16, IL17A, IL17C, IL17F, IL17RB, IL18, IL18R1, IL1B, IL1R2, IL1RN, IL2, IL20, IL24, IL2RB, IL32, IL33, IL3RA, IL4, IL4R, IL5, IL5RA, IL6, IL7, IRAK4, LAMP3, LGALS9, LTA, MERTK, MMP1, NCR1, NTF3, OSM, PDGFB, PGF, PTX3, SLAMF1, TGFB1, TLR3, TNF, TNFRSF11A, TNFRSF11B, TNFRSF13B, TNFRSF13C, TNFRSF14, TNFRSF4, TNFSF10, TNFSF11, TNFSF12, TNFSF13, TREM2, VEGFA, VEGFD

Column: mmc5.xlsx-Table_S4-unique_protein_name; mmc5.xlsx-Table_S5-unique_protein_name; mmc5.xlsx-Table_S7-unique_protein_name; mmc5.xlsx-Table_S8-variable; mmc5.xlsx-Table_S9-unique_protein_name
Genes (359): ACTN4, ADA, ADAM23, ADGRE2, AGRN, ALDH3A1, AMBN, ANGPT2, ANGPTL2, ANGPTL4, ANXA11, AOC1, ARHGEF12, ATP5IF1, AXIN1, B4GALT1, BACH1, BANK1, BCR, BDNF, BSG, BST2, BTN2A1, BTN3A2, CALCA, CASP2, CCL1, CCL14, CCL15, CCL16, CCL19, CCL2, CCL25, CCL26, CCL27, CCL5, CCL8, CCN2, CD160, CD22, CD244, CD27, CD274, CD46, CD48, CD58, CD6, CD70, CD79B, CD80, CD84, CD93, CDON, CDSN, CEACAM21, CEACAM5, CEP164, CHI3L1, CHRDL1, CKAP4, CLEC4A, CLEC4C, CLEC4D, CLEC7A, CLIP2, CLSTN2, COLEC12, CRELD2, CRHBP, CRIM1, CRKL, CRLF1, CRP, CSF1R, CSF2, CSF2RB, CSF3, CSF3R, CTF1, CTLA4, CTRC, CTSC, CTSO, CTSS, CX3CL1, CXCL11, CXCL13, CXCL16, CXCL17, CXCL2, CXCL5, DAG1, DAPP1, DBNL, DECR1, DFFA, DGKZ, DNAJA2, DNER, DNPH1, EDAR, EGLN1, EIF4G1, EIF5A, ENPP5, ENPP7, EPCAM, EPHA1, EPO, ERBB3, ESM1, F2R, FABP1, FABP9, FCAR, FCRL2, FCRL6, FGF2, FGF21, FGF5, FIS1, FLT3LG, FLT4, FOXO1, FST, FSTL3, FTH1, FURIN, FXYD5, GAL, GBP2, GFAP, GLOD4, GMPR, GOPC, HAVCR1, HCLS1, HEXIM1, HPCAL1, HSD11B1, HSPA1A, ICA1, ICAM1, ICAM4, ICOSLG, IDS, IFNB1, IFNG, IFNGR1, IFNL1, IFNLR1, IL12RB1, IL13, IL15RA, IL17B, IL17C, IL17RA, IL18BP, IL19, IL1A, IL1R1, IL20, IL22, IL2RA, IL2RB, IL32, IL33, IL33R, IL34, IL36A, IL36B, IL36G, IL36R, IL3RA, IL4, IL5, IL5RA, IL6, IL6R, IL6ST, IL7R, IL9, IRAK1, ISM1, ITGA11, ITGA6, ITM2A, JCHAIN, JUN, KDR, KLRB1, KLRD1, KLRK1, KNG1, KRT19, KYNU, LAG3, LAIR1, LAMA4, LAMP3, LAP3, LAT, LCN2, LGALS4, LGMN, LHPP, LIF, LIFR, LILRB2, LILRB4, LRRN1, LSP1, LTBR, LY6D, LY75, LY9, MANF, MAP2K6, MAPK9, MATN2, MEGF10, MEPE, METAP1D, MGMT, MICA, MICB, MIF, MILR1, MLN, MMP10, MMP12, MMP3, MMP8, MMP9, MPIG6B, MPO, MUC16, MVK, MYO9B, MZB1, NAMPT, NBN, NCF2, NCK2, NCLN, NELL2, NFATC1, NFATC3, NME3, NT5C3A, NUB1, NUDC, OMD, OSCAR, OSMR, PADI2, PARP1, PCDH1, PDCD1, PDCD1LG2, PDGFA, PDLIM7, PIK3AP1, PKLR, PLA2G4A, PLAUR, PLXNA4, PNLIPRP2, PNPT1, PON3, PPP1R9B, PRDX3, PRDX5, PREB, PRELP, PRKAB1, PRKCQ, PRSS8, PSIP1, PSMG3, PTH1R, PTPN6, PTPRM, RAB37, RAB6A, RABGAP1L, REG4, ROBO1, S100A12, S100A9, SAMD9L, SCG3, SCGB1A1, SCGB3A2, SCRN1, SDC1, SELE, SELP, SELPLG, SERPINB8, SH2D1A, SHMT1, SIGLEC1, SIGLEC10, SIRPA, SIRPB1, SIT1, SKAP2, SLAMF1, SLAMF7, SMOC2, SMPDL3A, SPINT2, SPON1, SPP1, SPRY2, SRPK2, STX8, SULT2A1, TANK, TBC1D5, TEK, TFF2, TGFA, THBS2, THPO, TIMP1, TIMP2, TIMP3, TNF, TNFAIP8, TNFRSF13C, TNFRSF17, TNFRSF18, TNFRSF1B, TNFRSF8, TNFSF11, TNFSF14, TNFSF15, TNFSF18, TNFSF4, TNFSF8, TNFSF9, TPP1, TPSAB1, TPT1, TRAF2, TREM1, TRIM21, TRIM5, VCAM1, VEGFC, VSNL1, VSTM1, WAS, WFIKKN2, WNT16, WNT7A, YTHDF3

Column: mmc5.xlsx-Table_S6-unique_protein_name
Genes (13): CRLF1, CXCL17, ENPP5, FGF21, FLT3LG, FST, GAL, HAVCR1, LAP3, MEPE, MLN, PON3, SCG3

Column: mmc5.xlsx-Table_S7-protein; mmc5.xlsx-Table_S9-protein
Genes (432): ACTN4, ADA, ADAM23, ADGRE2, AGER, AGRN, AGRP, ALDH3A1, AMBN, ANGPT1, ANGPT2, ANGPTL2, ANGPTL4, ANXA11, AOC1, ARHGEF12, ATP5IF1, AXIN1, B4GALT1, BACH1, BANK1, BCR, BDNF, BSG, BST2, BTN2A1, BTN3A2, C1QA, CALCA, CASP2, CCL1, CCL11, CCL13, CCL14, CCL15, CCL16, CCL17, CCL19, CCL2, CCL21, CCL22, CCL23, CCL24, CCL25, CCL26, CCL27, CCL28, CCL3, CCL4, CCL5, CCL7, CCL8, CCN2, CD160, CD200, CD200R1, CD22, CD244, CD27, CD274, CD276, CD4, CD40, CD40LG, CD46, CD48, CD58, CD6, CD70, CD79B, CD80, CD83, CD84, CD93, CDON, CDSN, CEACAM21, CEACAM5, CEP164, CHI3L1, CHRDL1, CKAP4, CLEC4A, CLEC4C, CLEC4D, CLEC7A, CLIP2, CLSTN2, COLEC12, CRELD2, CRHBP, CRIM1, CRKL, CRLF1, CRP, CSF1, CSF1R, CSF2, CSF2RB, CSF3, CSF3R, CST7, CTF1, CTLA4, CTRC, CTSC, CTSO, CTSS, CX3CL1, CXADR, CXCL1, CXCL10, CXCL11, CXCL13, CXCL16, CXCL17, CXCL2, CXCL3, CXCL5, CXCL6, CXCL8, CXCL9, DAG1, DAPP1, DBNL, DECR1, DFFA, DGKZ, DNAJA2, DNER, DNPH1, EDAR, EGF, EGLN1, EIF4G1, EIF5A, ENPP5, ENPP7, EPCAM, EPHA1, EPO, ERBB3, ESM1, F2R, FABP1, FABP9, FASLG, FCAR, FCRL2, FCRL6, FGF19, FGF2, FGF21, FGF5, FIS1, FLT3LG, FLT4, FOXO1, FST, FSTL3, FTH1, FURIN, FXYD5, GAL, GBP2, GFAP, GLOD4, GMPR, GOPC, GZMA, GZMB, HAVCR1, HCLS1, HEXIM1, HGF, HLA-DRA, HPCAL1, HSD11B1, HSPA1A, ICA1, ICAM1, ICAM4, ICOSLG, IDS, IFNB1, IFNG, IFNGR1, IFNL1, IFNLR1, IKBKG, IL10RB, IL12B, IL12RB1, IL13, IL15, IL15RA, IL16, IL17B, IL17C, IL17RA, IL17RB, IL18, IL18BP, IL18R1, IL19, IL1A, IL1B, IL1R1, IL1R2, IL1RN, IL20, IL22, IL2RA, IL2RB, IL32, IL33, IL33R, IL34, IL36A, IL36B, IL36G, IL36R, IL3RA, IL4, IL4R, IL5, IL5RA, IL6, IL6R, IL6ST, IL7, IL7R, IL9, IRAK1, IRAK4, ISM1, ITGA11, ITGA6, ITM2A, JCHAIN, JUN, KDR, KLRB1, KLRD1, KLRK1, KNG1, KRT19, KYNU, LAG3, LAIR1, LAMA4, LAMP3, LAP3, LAT, LCN2, LGALS4, LGALS9, LGMN, LHPP, LIF, LIFR, LILRB2, LILRB4, LRRN1, LSP1, LTBR, LY6D, LY75, LY9, MANF, MAP2K6, MAPK9, MATN2, MEGF10, MEPE, MERTK, METAP1D, MGMT, MICA, MICB, MIF, MILR1, MLN, MMP1, MMP10, MMP12, MMP3, MMP8, MMP9, MPIG6B, MPO, MUC16, MVK, MYO9B, MZB1, NAMPT, NBN, NCF2, NCK2, NCLN, NCR1, NELL2, NFATC1, NFATC3, NME3, NT5C3A, NUB1, NUDC, OMD, OSCAR, OSM, OSMR, PADI2, PARP1, PCDH1, PDCD1, PDCD1LG2, PDGFA, PDGFB, PDLIM7, PGF, PIK3AP1, PKLR, PLA2G4A, PLAUR, PLXNA4, PNLIPRP2, PNPT1, PON3, PPP1R9B, PRDX3, PRDX5, PREB, PRELP, PRKAB1, PRKCQ, PRSS8, PSIP1, PSMG3, PTH1R, PTPN6, PTPRM, PTX3, RAB37, RAB6A, RABGAP1L, REG4, ROBO1, S100A12, S100A9, SAMD9L, SCG3, SCGB1A1, SCGB3A2, SCRN1, SDC1, SELE, SELP, SELPLG, SERPINB8, SH2D1A, SHMT1, SIGLEC1, SIGLEC10, SIRPA, SIRPB1, SIT1, SKAP2, SLAMF1, SLAMF7, SMOC2, SMPDL3A, SPINT2, SPON1, SPP1, SPRY2, SRPK2, STX8, SULT2A1, TANK, TBC1D5, TEK, TFF2, TGFA, TGFB1, THBS2, THPO, TIMP1, TIMP2, TIMP3, TLR3, TNF, TNFAIP8, TNFRSF11A, TNFRSF11B, TNFRSF13B, TNFRSF13C, TNFRSF14, TNFRSF17, TNFRSF18, TNFRSF1B, TNFRSF4, TNFRSF8, TNFSF10, TNFSF11, TNFSF12, TNFSF13, TNFSF14, TNFSF15, TNFSF18, TNFSF4, TNFSF8, TNFSF9, TPP1, TPSAB1, TPT1, TRAF2, TREM1, TREM2, TRIM21, TRIM5, VCAM1, VEGFA, VEGFC, VEGFD, VSNL1, VSTM1, WAS, WFIKKN2, WNT16, WNT7A, YTHDF3
